Source: Rummagene, which extracts columns of genes from supplementary tables. Genes are given as human symbols even where the study used another organism, and not in the table's order.

Genes (11): ATG12, ATG5, ATG7, BCL2, BECN1, BNIP3, BNIP3L, ITPR1, LAMP1, MYSM1, SQSTM1
Column: 12967_2026_8872_MOESM10_ESM.xls-Sheet1-Table_S2_Oligonucleotide_sequences_in_this_study

Genes (50): AMBRA1, ATG101, ATG12, ATG13, ATG14, ATG16L1, ATG16L2, ATG3, ATG4A, ATG4B, ATG4C, ATG4D, ATG5, ATG7, ATG9A, ATG9B, BECN1, CALCOCO2, EPG5, LAMP1, LAMP2, MAP1LC3A, MAP1LC3B, MAP1LC3C, NBR1, OPTN, PIK3R4, PLEKHM1, RAB11A, RAB1A, RAB1B, RAB7A, RAB7B, SNAP29, SQSTM1, STX17, ULK1, UVRAG, VAMP7, VAMP8, VPS11, VPS16, VPS18, VPS33A, VPS33B, VPS39, VPS41, WIPI2, YKT6, ZFYVE1
Column: 12967_2026_8872_MOESM15_ESM.xlsx-Sheet1-Unnamed_1

Paper: PMC13794427
